Paper: PMC12644564
Gene lists read by software from the paper's tables and supplementary files (Rummagene). Names were converted to human gene symbols, whatever the organism studied; row order is not kept.

Column: 41598_2025_25384_MOESM1_ESM.docx-1-Unnamed_0; 41598_2025_25384_MOESM1_ESM.docx-2-Unnamed_0
Genes (10): CCL5, CD8A, DNMT1, DNMT3A, DNMT3B, FOXP3, MEN1, PDCD1LG2, PTEN, RASSF1

Column: 41598_2025_25384_MOESM1_ESM.docx-3-Primary_antibody
Genes (10): CCL5, CD274, DNMT1, DNMT3A, DNMT3B, FOXP3, MEN1, PDCD1LG2, PTEN, RASSF1
